Paper: PMC6883806
Gene lists read by software from the paper's tables and supplementary files (Rummagene). Names were converted to human gene symbols, whatever the organism studied; row order is not kept.

Column: fgene-10-01187.nxml--Variables_low
Caption: analysis and multivariable Cox regression analysis on the 27 genes. As shown in the **Table 3**  Univariable and multivariable Cox regression analysis of the 27 genes associated with poor prognosisHRABI3BPAHNAK2BNC2CAV1CDH11CHST15COL16A1COMPCOPZ2CPVLCYR61FAM129AGYPCMSRB3MYADMMYH11PTGISSERPINE2SERPINF1SULF2SYNMTGFB3TGFBITHBS1THBS2TNFAIP8L3VCAN
Genes (28): ABI3BP, AHNAK2, BNC2, CAV1, CCN1, CDH11, CHST15, COL16A1, COMP, COPZ2, CPVL, GYPC, HR, MSRB3, MYADM, MYH11, NIBAN1, PTGIS, SERPINE2, SERPINF1, SULF2, SYNM, TGFB3, TGFBI, THBS1, THBS2, TIPE3, VCAN

Column: DataSheet_1.csv--Unnamed_0
Caption: scores, downregulated genes were positive correlation with tumor stages. Therefore, 453 co-downregulated genes ( **Supplementary Table S1**)  Click here for additional data file
Genes (445): ABI3BP, ACAP1, ACTG2, ADAM12, ADAM19, ADAMTS12, ADAMTS2, ADAMTS4, ADGRD1, AEBP1, AHNAK2, AIF1, ALDH1L2, ALOX5AP, ALPK2, ANPEP, ANXA6, AOAH, APBB1IP, APOE, AQP9, ARHGAP9, ARSI, ASB2, ATP10A, AXL, BCL2A1, BIN1, BIN2, BNC2, BTK, C1QA, C1QB, C1QC, C1QTNF1, C1R, C1S, C1orf162, C2, C3, C3AR1, C4A, C5AR1, CALD1, CAV1, CAVIN1, CCDC80, CCL13, CCL18, CCL2, CCL3, CCL4, CCL4L2, CCL5, CCL8, CCN1, CCN2, CCN4, CCR1, CCR2, CCR5, CD109, CD14, CD163, CD180, CD2, CD209, CD22, CD27, CD28, CD300A, CD300C, CD300LF, CD33, CD37, CD38, CD3D, CD3E, CD4, CD48, CD5, CD52, CD53, CD7, CD79A, CD79B, CD86, CDH11, CELF2, CES1, CFI, CHI3L1, CHI3L2, CHST11, CHST15, CILP, CLEC10A, CLMP, CMKLR1, CNN1, COL10A1, COL16A1, COL1A1, COL1A2, COL3A1, COL5A1, COL5A2, COL6A1, COL6A2, COL6A3, COL8A2, COLEC12, COMP, COPZ2, CPA3, CPVL, CPXM1, CPXM2, CRISPLD2, CSDC2, CSF1, CSF1R, CSF2RA, CSF2RB, CST7, CTHRC1, CTSK, CXCL10, CXCL11, CXCL12, CXCL2, CXCL9, CXCR3, CXCR4, CYBB, CYBRD1, CYP1B1, CYTH4, CYTIP, DCN, DDR2, DES, DOCK10, DOCK11, DOCK2, DOK2, DPP4, EFEMP1, EGR2, EMILIN1, EMP3, EPSTI1, EVI2A, EVI2B, F13A1, FAM20A, FAM20C, FAP, FBLN2, FBN1, FCER1G, FCGR1A, FCGR2A, FCGR2B, FCGR2C, FCGR3A, FCN1, FERMT3, FGF7, FGL2, FHL1, FIBIN, FLNA, FLNC, FLRT2, FMOD, FN1, FNDC1, FOLR2, FPR1, FPR3, FYB1, GAS1, GAS6, GAS7, GATA6, GBP5, GEM, GFPT2, GGTA1, GLIPR1, GLIPR2, GLT8D2, GNB4, GPC6, GPNMB, GPR183, GPR34, GPR68, GREM1, GYPC, GZMA, GZMB, HAPLN3, HAVCR2, HCK, HCST, HK3, HLA-DMB, HLA-DOA, HLA-DPA1, HLA-DPB1, HLA-DQA1, HLA-DQA2, HLA-DQB1, HLA-DRA, HLA-DRB1, HLA-DRB5, HSD11B1, HSPB7, HTRA3, ICAM1, IDO1, IFFO1, IFI30, IGF1, IGSF21, IKZF1, IL10RA, IL12RB1, IL21R, IL2RA, IL2RG, IL32, IL33, IL7R, INHBA, IQGAP2, IRF4, IRF8, ISLR, ITGA11, ITGA4, ITGA5, ITGAL, ITGAM, ITGAX, ITGB2, ITK, JAML, JCHAIN, KCNMA1, KCNMB1, KIAA1755, KLHL6, L1CAM, LAIR1, LAPTM5, LAT2, LCP2, LILRA5, LILRA6, LILRB1, LILRB2, LILRB3, LILRB4, LILRB5, LMOD1, LOX, LRRC15, LRRC25, LRRK2, LST1, LTF, LUM, LY86, LY9, LY96, LYZ, MAOB, MEDAG, MMP7, MMP9, MNDA, MOXD1, MPEG1, MPP1, MRC1, MS4A4A, MS4A6A, MS4A7, MSC, MSR1, MSRB3, MT2A, MXRA5, MYADM, MYH11, MYL9, MYLK, MYO1F, MYO1G, NCAM1, NCF1, NCF2, NCKAP1L, NEGR1, NEXN, NFAM1, NIBAN1, NKG7, NLRP3, NNMT, NR4A3, NRP2, NTN1, OLFML2B, OLFML3, OLR1, OSCAR, OSM, P2RX1, P2RY6, P4HA3, PARVG, PCDH7, PDCD1LG2, PDE4B, PDLIM3, PDPN, PDZRN3, PIK3AP1, PIK3R5, PILRA, PKDCC, PLA2G4C, PLEK, PLN, PLXNC1, POSTN, POU2AF1, PRF1, PRRX1, PRUNE2, PTGDS, PTGIS, PTGS1, PTPN22, PTPN7, PTPRC, PTX3, RAB31, RAB3IL1, RAMP1, RARRES2, RASGRP2, RASGRP4, RASSF4, RCSD1, RGS1, RGS2, RGS4, RHOH, RNASE6, ROR2, RRAD, RUBCNL, SAMSN1, SASH3, SDS, SECTM1, SELPLG, SERPINA1, SERPINA3, SERPINE2, SERPINF1, SERPING1, SFRP1, SGCD, SH2D1A, SHISAL1, SIGLEC1, SIGLEC10, SIGLEC7, SIGLEC9, SIRPA, SLA, SLAMF1, SLAMF6, SLAMF8, SLC22A3, SLC2A5, SLC7A7, SLCO2B1, SOD3, SORCS2, SPHK1, SPI1, SPON2, SRGN, SRPX, SSC5D, ST8SIA1, STAB1, SULF1, SULF2, SYNM, TAGLN, TBXAS1, TFEC, TGFB3, TGFBI, TGM2, THBS1, THBS2, THEMIS2, TIMP2, TIPE3, TLL1, TLR8, TMEM176A, TMEM176B, TMEM200A, TNC, TNFAIP6, TNFSF13B, TNFSF4, TPSAB1, TPSB2, TREM2, TRPV2, TWIST1, TYROBP, UBD, VCAM1, VCAN, VIM, VSIG4, WAS, WDFY4, WIPF1, WNT2, ZBP1, ZEB2, ZNF469

Column: DataSheet_2.csv--symbol
Caption: generated by performing Kaplan-Meier survival analysis (selected genes are shown in Figure 3 , **Supplementary Table S2**)  Click here for additional data file
Genes (135): ABI3BP, ADAM12, ADAMTS12, ADAMTS2, ADGRD1, AEBP1, AHNAK2, ALDH1L2, ANXA6, ARSI, AXL, BNC2, C1QTNF1, C4A, CALD1, CAV1, CAVIN1, CCDC80, CCN1, CCN2, CD109, CD2, CD3D, CDH11, CES1, CFI, CHST15, CLMP, CNN1, COL16A1, COL3A1, COL5A1, COL5A2, COL6A2, COL6A3, COL8A2, COMP, COPZ2, CPA3, CPVL, CPXM1, CPXM2, CRISPLD2, CSDC2, CXCL12, CYBRD1, CYP1B1, DCN, DDR2, DES, DOCK11, DPP4, EFEMP1, EGR2, EMP3, F13A1, FAM20A, FAM20C, FBN1, FHL1, FLNC, FLRT2, FMOD, FN1, GAS6, GAS7, GATA6, GEM, GLT8D2, GNB4, GPR34, GYPC, GZMB, HSD11B1, HSPB7, IGF1, IGSF21, IL33, ITGA11, ITGA5, KCNMA1, L1CAM, LOX, LUM, MAOB, MSC, MSRB3, MYADM, MYH11, MYLK, NCAM1, NEGR1, NIBAN1, NRP2, NTN1, OLFML2B, OLFML3, P4HA3, PCDH7, PDE4B, PDLIM3, PLN, PRRX1, PRUNE2, PTGIS, RAB3IL1, RASGRP4, RGS2, ROR2, SERPINA3, SERPINE2, SERPINF1, SFRP1, SGCD, SHISAL1, SLC22A3, SPON2, SRPX, SSC5D, SULF2, SYNM, TAGLN, TGFB3, TGFBI, THBS1, THBS2, TIMP2, TIPE3, TLL1, TNC, TNFSF4, TPSAB1, VCAN, VIM, ZNF469
